Source: Rummagene, which extracts columns of genes from supplementary tables. Genes are given as human symbols even where the study used another organism, and not in the table's order.

Genes (17): PAX7 PROP1 PRDM10 TEAD4 NR4A1 PHOX2A TEAD2 ESRRB NKX3-1 NFYA RFX6 TEAD1 OTX2 TBX5 GSC TBP TEAD3
Column: 41598_2020_80111_MOESM3_ESM.xlsx-Tab1_Filtered_list-TF
Caption: bound by the AP-1 components c-Jun, Atf2 and Atf7 (Fig. 3A and Supplementary Data **S3**)  Supplementary Data S3

Paper: PMC7794255
